Gene lists read by software from the paper's tables and supplementary files (Rummagene). Names were converted to human gene symbols, whatever the organism studied; row order is not kept.

Genes (5): TNFRSF11A, TNFSF11, TNFRSF11B, MMP9, GAPDH
Column: v1.xml-TABLE_1-Gene

Paper: PMC2926189
